Paper: PMC5048210 (part 2 of 2)
Source: Rummagene, which extracts columns of genes from supplementary tables. Genes are given as human symbols even where the study used another organism, and not in the table's order.

Column: tp2016173x31.xlsx-Table_S20-Unnamed_8
Caption: Click here for additional data file
Genes (150): GRIA2 GNB3 KCNA4 KCNJ3 ADCY9 PANX1 MAPK1 HCN4 GRIA4 KCNJ14 KCNK2 DLG1 CALM2 GNG4 ABCC9 KCNJ9 CACNG2 STX6 GNB4 GRIN2A SLC1A1 KCNAB3 SLC1A7 SLC6A12 KCNS1 KCNA1 GABRB3 PRKCB STX2 STX5 KCNJ11 KCNS3 KCNA2 KCNH1 KCNJ1 KCNJ2 RPS6KA1 MAOA GABRG2 PRKACB GAD2 SNAP25 KCNJ10 HCN1 KCND2 AKAP9 ALDH5A1 CHRNA6 RAF1 GAD1 KCNK10 GRIA3 HCN3 MYO6 CACNG4 NCALD GABRA3 RASGRF2 GABBR1 SYT2 STX7 RIMS1 GNG3 PDPK1 KCNA6 ABAT GABRA1 GABRB1 ACTN2 KCNJ12 CAMK4 GRIN2B BRAF KCNMB3 CAMK2D VAMP1 GABRG3 AKAP5 GNGT2 CACNB2 KCND1 SLC38A2 GLS CALM1 GNB1 KCNMB2 GABRA4 GNGT1 KCNG3 GABRA2 SLC6A1 CREB1 RPS6KA3 KCNV1 VAMP2 CHRNA5 KCNB1 KCNS2 KCNJ16 KCNH4 ADCY1 STX4 KCNQ1 GNAL AP2B1 NEFL KCNJ6 KCNAB1 GRIK2 KCNK17 GRIK1 SLC38A1 CACNB4 ADCY7 GNAI3 HSPA8 SYN2 SLC32A1 NSF GNAI1 KCNN4 KCNH8 KCNK9 SLC1A2 SLC18A2 KCNC1 RPS6KA2 KCNMB1 STX12 KCNQ5 KCNJ5 ARHGEF9 KCNG4 KCNC2 RASGRF1 PLCB1 GABRB2 KCNA3 GLUL KCNQ3 MDM2 SYT1 KCNK6 GABRA6 GNG10 STX8 GNG8 GNG2 KCNH7 GJC1

Column: tp2016173x31.xlsx-Table_S20-Unnamed_9
Caption: Click here for additional data file
Genes (58): RPSA RPL7A RPS2 RPL28 RPL27 RPS15A RPL37A UBA52 RPL4 RPS29 RPLP0 EIF4G1 RPL26L1 RPS21 RPLP1 FAU RPL30 RPS15 RPS18 RPL10A PPP2R1A RPL36 RPL3 RPS28 GSPT2 RPS3 RPS4Y1 RPS12 SMG6 RPL32 RPL35 RPL14 RPS11 RPS9 RPLP2 RPL34 RPL13 RPL19 RPS8 RPL18 SMG9 RPL24 PABPC1 RNPS1 RPL27A RPL17 RPL13A RPL29 RPL23 RPL10 RPL23A RPS19 RPL18A EIF4A3 RPS16 RPS5 RPL8 RPL12

Column: tp2016173x31.xlsx-Table_S20-Unnamed_10
Caption: Click here for additional data file
Genes (51): RPLP0 RPL18A RPS15A RPS29 RPS19 RPS5 RPL23A RPL23 RPL28 RPL4 RPL12 RPS16 RPL17 RPS15 RPLP1 RPL27 RPL34 RPS11 RPS4Y1 RPS12 RPL26L1 RPL24 RPL7A EEF2 RPL35 RPL30 RPL36 RPL14 RPL27A RPL3 RPL37A RPS2 RPL13 RPL19 RPL29 RPS28 RPS9 UBA52 RPLP2 RPL32 RPL8 RPL18 RPS18 RPL10A RPS21 RPS3 RPSA RPL10 RPL13A FAU RPS8

Column: tp2016173x31.xlsx-Table_S20-Unnamed_11
Caption: Click here for additional data file
Genes (57): RPL23 RPL18A RPL13 RPL30 RPL8 RPL27A RPS15 RPS8 RPL14 RPL27 RPS9 RPL19 RPL37A RPS11 RPL17 RPL13A RPS12 RPL12 RPL7A RPS5 RPS3 SSR2 RPS21 SEC61B RPS28 RPS15A RPLP0 RPL18 RPL23A RPLP1 RPL35 UBA52 RPL34 RPS19 RPL26L1 RPLP2 RPS29 SEC11A RPS18 FAU RPL24 SEC61G RPL29 SPCS1 RPL3 RPL32 RPL36 RPL10A RPSA SSR4 RPS2 RPL28 SRP14 RPS4Y1 RPS16 RPL4 RPL10

Column: tp2016173x31.xlsx-Table_S20-Unnamed_12
Caption: Click here for additional data file
Genes (70): RPL18A RPS9 EIF2B5 RPL8 RPLP1 RPL27A RPL37A RPL12 EIF3A RPL30 RPSA EIF4EBP1 EEF1G EEF1D RPL13 RPS2 RPL17 RPL13A RPS19 SPCS1 EIF3G RPS15 RPL28 RPL4 RPL23A RPS18 SSR2 RPLP0 RPS15A GSPT2 RPS21 RPLP2 RPL14 RPS28 RPL32 EIF3F SEC11A RPL3 RPL35 RPS4Y1 RPL10 RPS29 RPL7A SSR4 RPL23 EIF3K RPS12 RPL34 EIF2B1 RPS5 RPL18 RPL26L1 RPL36 SRP14 RPL27 UBA52 PABPC1 EIF4G1 RPL19 RPS3 RPL24 RPL10A EEF2 SEC61B SEC61G RPS16 FAU RPS8 RPL29 RPS11

Column: tp2016173x29.xlsx-Table_S18-Unnamed_1
Caption: Click here for additional data file
Genes (83): RPL3L RPL10 RPSA RPL18 RPS27 RPS13 RPS3 RPL7A RPS24 RPL3 RPL36 RPLP1 RPLP0 RPS6 RPS12 RPL9 RPS15A RPL22L1 RPL24 RPL38 RPS10 RPL12 RPS26 RPL34 FAU RPL4 RPS18 RPL13 RPS21 RPS11 RPL7 RPS20 RPS27A RPS3A RPL10A RPL23A RPL27 RPL37A RPL31 RPL35 RPL30 RPL26 RPL6 RPL29 RPL32 RPL23 RPL28 RPS25 RPS16 RPS28 RPS27L RPS4Y1 RPLP2 RPL19 RPS15 RPL15 RPS23 RPL18A RPL13A RPL14 RPL26L1 RPS8 RPS29 RPL41 RPS2 RPL22 RPL21 RPL8 RPS5 RPS19 RPL11 RPL10L RSL24D1 MRPL13 RPL39 RPL36A RPL37 RPL5 RPL35A RPL27A RPL17 RPS4X RPS7

Column: tp2016173x29.xlsx-Table_S18-Unnamed_2
Caption: Click here for additional data file
Genes (70): RPS4X RPL7 RPL32 EIF3I FAM153A RPL34 RPS15 RPLP0 RPS2 RPL7A RPLP2 RPL31 EIF2S1 RPL36 RPL39 RPSA RPL5 RPL24 RPL17 EIF4A2 RPL14 RPS3A RPS24 RPS4Y1 RPL10A RPS23 RPL11 RPS19 RPS29 RPS27 FAU RPL6 EIF4G1 EIF3J RPL18 EIF4B RPL23 RPS16 RPS20 EIF2S3 RPL26L1 RPS27A RPS3 RPL21 EIF3A RPL9 RPL22 RPS12 EIF3E RPL10 RPS15A RPL28 RPL36A RPS26 EIF3D RPS7 RPL12 RPS8 RPL3L PABPC1 RPL35 EIF1AX RPS6 RPS11 RPL30 EIF4E RPL38 RPL13A RPL4 RPL37

Column: tp2016173x29.xlsx-Table_S18-Unnamed_3
Caption: Click here for additional data file
Genes (111): PSMB7 PSMD3 FBXO44 RNF182 ASB13 UBE2L3 MKRN1 ANAPC11 PSMA1 RBX1 UBE2A ASB5 UBE2D1 UBE2E3 SPSB2 TRIM11 UBA5 UBE2U UBE2E2 PSMA6 DZIP3 PSMC5 FBXO27 ASB16 KLHL20 CDC23 ASB1 PSMD14 GAN LRSAM1 ANAPC1 HUWE1 PSMC1 UBE2D2 STUB1 ASB15 RNF6 KLHL13 ANAPC7 UBE2J2 LRR1 RNF34 HECTD3 TRIM37 ELOB ANAPC13 UBE2N KEAP1 HERC2 LNPEP PRKN ASB2 SAE1 FBXO17 PSMD2 CDC34 PSME1 PSMB4 UBE2G1 LRRC41 RCHY1 UBE2B PSMD7 PSMA7 UBE2L6 UBE2C SMURF1 PSMC4 SOCS1 UBA1 PSMC2 ANAPC5 PSMD4 UBE2Z PSMD9 PSMB5 PSMD10 FBXO2 PSMD8 DET1 PSMD6 UBE2E1 UBE2F UBR1 ELOC UBA2 FBXO6 UBE2O UBE2S TRIM63 WWP1 PJA1 SPSB4 UBA7 UBA52 RNF220 PSMB6 SKP1 RNF41 CDC20 UBE2G2 CUL7 DCAF1 ASB9 FBXW11 PSMB10 PSMC3 RNF144B RNF25 PSMB3 UBE2V2

Column: tp2016173x29.xlsx-Table_S18-Unnamed_4
Caption: Click here for additional data file
Genes (16): GAD2 VAMP2 SLC32A1 STXBP1 DNAJC5 RAB3A SLC6A1 RIMS1 ALDH5A1 SLC6A12 SYT1 GAD1 SLC6A11 STX1A SNAP25 HSPA8

Column: tp2016173x29.xlsx-Table_S18-Unnamed_5
Caption: Click here for additional data file
Genes (86): RPL3L RPS26 NUP214 RPS12 RPL34 NUP54 RPS2 RPS29 RPS16 NUP85 RPL17 RPL12 RPS27A RPS15 RPS4Y1 NUP58 TPR RPL35 RPL7A RPS11 FAM153A NUP155 POLR2H RPLP0 RPL31 RPLP2 RPL38 RPL7 RPL32 RPS19 RPL4 RPL26L1 RANBP2 RPL36 POLR2B SEH1L RPL21 NUP107 RPS15A RPS23 GTF2F1 RPL23 RPS7 NUP50 NUP93 RPL36A IPO5 RPS4X RPL30 FAU KPNB1 RPS3A GRSF1 RPS6 RPL10 NUP88 RPL9 POLR2A RPL5 RPS3 DNAJC3 RPL14 AAAS RPL37 POLR2L NUP153 CANX RPL28 GTF2F2 NUP43 KPNA1 RPL6 RPS20 RPS8 RPL11 RPL10A RPL24 RPL18 NUP188 RPL13A RPL39 NUP37 RPS27 RPS24 RPL22 RPSA

Column: tp2016173x29.xlsx-Table_S18-Unnamed_6
Caption: Click here for additional data file
Genes (92): RPL3L RPL18A RPL26 RPS26 RPL10A RPL7 RPL8 RPLP2 RPS4Y1 RPS4X RPS28 RPS18 RPL10 RPL9 RPS5 RPLP1 RPL35 RPL32 RPL13 RPL21 RPS23 POLR2H RPS14 RPS20 RPL17 RPL36 RPS15A RPL30 RPS13 RPS12 RPL7A GTF2F1 RPL28 RPL36A RPS2 RPL37A RPL31 RPL23A RPS19 POLR2F FAM153A RPS27 RPL35A RPL22 RPL29 RPS3A RPL37 RPL26L1 RPLP0 RPL6 DNAJC3 RPL39 RPS6 RPS29 RPS24 RPS25 RPL11 RPL24 IPO5 RPS16 RPL13A POLR2L POLR2B POLR2D RPL12 RPSA RPL34 RPL4 RPS27A FAU RPL19 RPS15 RPS7 RPL41 GTF2F2 RPL18 POLR2G RPS11 RPL38 POLR2A RPS8 GRSF1 RPS10 RPL15 RPL5 RPL3 RPL27A RPL27 RPL23 RPL14 RPS3 RPS21

Column: tp2016173x29.xlsx-Table_S18-Unnamed_7
Caption: Click here for additional data file
Genes (127): EXOSC8 RPL12 RPL5 CNOT7 RPL18 RPS8 EXOSC9 RPS3A PSMA4 RPS4X RPL14 CNOT6 RPS11 DDX6 MAPKAPK2 SMG1 RPL4 RPLP2 RPL22 RBM8A PSMC6 RPL36 RPS6 RPL34 RPL39 SMG8 PSMB2 EIF4E RPLP0 PPP2R2A ETF1 PSMB1 ANP32A DIS3 RPL9 PSMA2 RPS15A EXOSC2 EXOSC6 RPS29 PRKCA RPS20 RPL3L PSME4 DCPS PSMB8 PARN MAGOH ELAVL1 RPL26L1 FAU EXOSC7 RPL17 RPS2 RPL36A DCP1A RPS23 PSMB9 RPS27A RPL37 RPS7 PSMD11 PAIP1 RPSA EIF4G1 RPL24 EXOSC1 CNOT8 EXOSC4 TNFSF13 RPL31 RPL7 MAPK14 SMG7 PSME2 CNOT9 RPL10A EIF4B NCBP1 RPL28 LSM1 RPL6 PSMD5 RPL23 RPL30 UPF2 RPS15 RPL11 EIF4A2 RPL32 RPL7A RPL35 PSMF1 RPS27 XRN1 PSMD12 CNOT10 PSMD1 RPL38 RPS4Y1 CNOT2 NUP214 RPS16 NCBP2 CNOT4 EXOSC5 RPS24 RPS12 GSPT2 RPL21 RPS3 CNOT12 RPS19 FAM153A LSM5 PRKCD RPS26 TNPO1 RPL13A RPL10 PABPC1 PSMA3 UPF3B PSMD13 PSMA8 KHSRP PSMA5

Column: tp2016173x29.xlsx-Table_S18-Unnamed_8
Caption: Click here for additional data file
Genes (146): GABRA4 ALDH2 GRIN2B KCNA1 SLC6A11 CHRNA9 RIMS1 GABRG3 KCNV1 SLC6A12 KCNA3 NCALD GNG3 CHRNA4 ADCY7 CACNB1 KCNC3 HCN3 KCNC1 GABRA1 CHRNA2 PANX1 HCN2 AP2M1 GAD2 CHRND RPS6KA3 KCNN3 CALM3 KCNF1 KCNK17 KCNJ10 GNB1 SNAP25 KCNJ12 EPB41L1 RAB3A SYT2 GNB5 STX5 CHRNA5 AP2A1 NEFL AP2A2 KCNJ5 KCNG4 HRAS PANX2 KCNH1 CHRNA1 KCNQ3 ADCY8 KCNJ8 KCNK18 KCNS3 SYN2 SLC32A1 AP2S1 HSPA8 ALDH5A1 CAMKK1 VAMP2 KCNH6 HCN4 PRKACB SLC6A1 HCN1 STX10 GLS GNGT1 STXBP1 GNG11 KCNB2 STX3 GJD2 CHRNB3 GRIK3 KCNJ6 STX8 KCNK13 GRIN2D STX4 SYN1 KCNH5 GRIP2 SLC22A2 DNAJC5 SLC6A3 GJC1 KCNA6 STX7 SLC5A7 GABRB2 RAF1 GNG13 GABBR2 KCNK9 CACNB3 KCNJ1 KCNS2 GABBR1 CHRNA3 CHRNA6 CHRNB2 VAMP1 KCNK3 GABRG2 KCNC2 STX1B CACNG2 KCNH2 SLC38A1 GNG2 KCNC4 KCNJ16 RASGRF1 KCNAB3 KCNN1 GNAI2 BRAF CHAT KCNA2 KCNH7 KCNQ5 KCNJ15 PDPK1 KCNV2 KCNAB2 GNB4 STX1A SYN3 GRIK5 ACHE KCNK7 KCNMB1 GAD1 CAMK2D GLS2 GRIA4 ADCY1 KCNG1 KCNK1 CACNB4 CACNG4 SYT1 KCNH3

Column: tp2016173x29.xlsx-Table_S18-Unnamed_9
Caption: Click here for additional data file
Genes (71): RPS11 RPS3A RPS15A RPL13A RPL18 RPL10 FAM153A RPL35 GSPT2 RPS6 RPL21 RPS19 RPS3 RPL39 RPL38 FAU RPS29 RPS8 RPL3L RPL7A RPSA RPS27A UPF3B EIF4G1 RPL7 ETF1 RPS16 PPP2R2A RPL36A RPL22 RPS27 SMG7 RPS7 RPL10A RPL34 RPL37 RPL9 RPL23 RPS12 SMG1 RPS20 RPS4X RPS15 RPL12 RPL5 RBM8A NCBP1 RPL30 RPS4Y1 RPS2 RPL24 RPL26L1 RPS24 RPS23 RPL28 PABPC1 RPL17 RPS26 RPLP2 RPL31 RPL11 RPL6 RPL4 SMG8 RPL32 NCBP2 RPL36 RPL14 MAGOH UPF2 RPLP0

Column: tp2016173x29.xlsx-Table_S18-Unnamed_10
Caption: Click here for additional data file
Genes (81): FAM153A RPS24 RPL23A RPS10 RPS3A RPS4X RPL12 RPL36 RPL13A RPS19 RPL26 RPL3 RPL27A EEF1A1 RPS16 RPL28 RPL10 RPL31 RPL21 RPL13 RPL15 RPL17 RPS28 RPS23 RPS27A RPS2 RPS13 RPL4 RPLP0 RPL11 RPS3 RPS14 RPL18 RPS4Y1 FAU RPL30 RPLP1 RPS15 RPS8 RPL36A RPL35 RPS6 RPL5 RPL26L1 RPL9 RPL18A RPL8 RPS18 RPS15A RPL32 RPL3L RPL37A RPS5 RPL10A RPS21 RPS7 RPL41 RPL7A RPL29 RPL14 RPLP2 RPL24 RPSA RPL39 RPL6 RPS26 RPL38 RPL34 RPS20 RPS12 RPL19 RPS25 RPL23 RPS29 RPL27 RPS11 RPL37 RPL22 RPS27 RPL7 RPL35A

Column: tp2016173x29.xlsx-Table_S18-Unnamed_11
Caption: Click here for additional data file
Genes (98): RPL36A SRP19 RPS18 RPL13 RPL7 RPS19 RPL9 RPL23 RPS16 RPL31 RPL28 RPS4Y1 RPS21 SRP72 RPL7A RPS11 RPS24 RPS4X RPS28 RPL35A RPL22 SSR4 RPL34 RPL38 RPS26 SRPRB RPL19 RPL3L RPS8 RPS20 RPL37A RPL4 FAU RPL39 RPS14 RPL27A RPL11 RPL24 RPL26L1 RPL10 SRP68 RPL36 RPS23 RPL8 RPS6 RPL15 RPL10A RPS12 RPS5 RPL21 RPL29 RPS27 FAM153A RPL23A RPL32 RPS3A SEC11A RPL5 RPL18A RPL26 RPS10 RPL6 RPL17 RPL12 TRAM1 RPS7 RPL37 RPS2 RPS13 RPL18 RPS3 RPN1 SPCS1 RPL30 SRP14 RPLP0 RPS25 RPL35 SRP54 SSR1 RPL3 SEC61A2 SEC61A1 RPS29 SEC61G RPL13A RPS27A RPN2 SSR3 RPLP2 RPS15 SPCS3 RPSA RPL14 RPLP1 RPL41 RPL27 RPS15A

Column: tp2016173x29.xlsx-Table_S18-Unnamed_12
Caption: Click here for additional data file
Genes (89): RPS7 RPL5 RPS19 SSR1 TRAM1 RPN1 RPS3A RPS23 RPL9 EIF4B RPL32 EIF5 EIF4E RPL6 RPL3L RPL28 RPS2 RPL31 RPL34 EIF3E RPS6 RPSA RPS29 RPL22 EIF2S3 RPL26L1 EIF2S1 RPL7A SPCS3 EIF4G1 RPS15A EEF1A1 GSPT2 RPS24 RPL23 RPS16 RPL30 SRP72 RPL38 RPS4Y1 FAU EIF3J EIF5B RPS11 RPL13A RPL37 RPS26 RPS3 RPL36 RPS8 FAM153A SPCS1 RPS27 RPL11 SRP19 EIF4A2 EIF3I RPL17 RPLP0 RPL14 RPS15 SRP54 RPL7 RPL21 EIF3D RPLP2 RPL24 RPN2 RPL10 RPL35 RPL10A RPS12 ETF1 SEC61A2 SEC61G RPL4 RPL36A SRPRB RPS27A RPS4X RPS20 SSR3 EIF3A RPL12 EIF1AX RPL39 EIF2B1 PABPC1 RPL18

Column: tp2016173x33.xlsx-Table_S22-Unnamed_1
Caption: Click here for additional data file
Genes (71): RPS27 RPSA RPS5 RPS16 RPL21 RPL18A RPL18 RPS19 RPS18 RPL13A RPL6 RPS8 RPS20 RPL31 UBA52 RPL9 RPL37 RPL41 RPS25 RPL27 RPS4X RPL34 RPS15A RPL8 RPS28 FAU RPS13 RPLP1 RPL23 RPL19 RPS6 RPL36AL RPL39 RPL28 RPS23 RPL30 RPL24 RPS2 RPL11 RPL14 RPS27A RPL23A RPS24 RPL7A RPL4 RPL36 RPL17 RPLP2 RPL32 RPS21 RPL29 RPL10A RPS3 RPS3A RPS9 RPS15 RPL22L1 RPL35 RPL38 RPL22 RPL27A RPL37A RPS11 RPL10 RPL35A RPL13 RPL12 RPLP0 RPL5 RPS12 RPL3

Column: tp2016173x33.xlsx-Table_S22-Unnamed_2; tp2016173x33.xlsx-Table_S22-Unnamed_7
Caption: Click here for additional data file
Genes (76): RPL31 RPS3A RPL27A RPL38 RPS24 RPL14 POLR2H POLR2J RPS13 RPS12 RPS23 RPL21 RPS14 RPL18 RPL17 RPS20 RPL19 RPL9 RPL24 RPS5 RPL13 RPL30 RPL29 POLR2G POLR2L RPS25 RPL23 RPS4X RPS16 FAU RPL27 RPL28 POLR2I RPLP0 RPL6 RPL35 RPLP1 UBA52 RPS8 RPL10 RPL36 RPS6 RPL10A RPL34 RPS18 RPL35A RPL32 RPS19 RPL12 RPS21 RPL7A POLR2F RPS15A RPL18A RPS11 RPS15 RPL22 RPS28 RPL37A RPL5 RPSA RPL39 RPL41 RPL4 RPLP2 RPL23A RPS3 RPS27A RPS27 RPL3 RPL11 RPS9 RPL37 RPS2 RPL8 RPL13A

Column: tp2016173x33.xlsx-Table_S22-Unnamed_3
Caption: Click here for additional data file
Genes (73): RPL24 RPL23A RPS25 RPL3 RPL22 RPLP0 RPS15A RPL17 RPS15 RPS28 RPL27 RPS27A RPL13 RPL27A RPS13 RPS2 RPS23 RPL29 RPL19 CASC3 RPS14 RPL13A RPL35 FAU RPS21 RPLP2 RPS12 RPL37 RPL18A RPLP1 SMG6 UBA52 RPS27 RPL12 RPL11 RPS8 RPL5 RPL41 RPS16 RPL7A RPS3 RPL35A RPSA RPL36 RPL28 RPL8 RPS19 RPS9 SMG9 RPL39 RPL31 RPL9 RPS18 RPL14 RPL10 RPL10A RPL6 RPL32 RPS6 RPL34 RPL37A RPL4 RPS4X RPS24 RPL38 RPS5 RPS20 RPL21 RPL23 RPL30 RPS3A RPL18 RPS11

Column: tp2016173x33.xlsx-Table_S22-Unnamed_4
Caption: Click here for additional data file
Genes (76): RPL28 RPL13 FAU RPS28 RPL23A RPS27 RPS25 RPL35A RPL14 RPL10A RPL19 RPL21 RPL36 RPS6 RPS24 RPL38 RPL6 RPL27A RPL23 RPS3A RPL39 RPS9 RPLP0 RPL18 RPL9 EIF3F RPL3 RPL11 RPS16 RPS12 RPS15A RPL37 RPS3 RPS20 RPS15 RPL31 RPL35 RPL18A RPL12 RPL32 RPL37A RPL13A RPS19 RPS7 RPS23 RPS2 RPLP1 EIF3G RPL17 RPL4 EIF3A RPL5 RPS18 RPL34 RPLP2 RPS13 UBA52 RPSA RPS4X RPL22 RPS29 RPL24 RPS11 RPS21 RPL8 RPL41 RPL7A EIF3H RPS14 RPL30 RPS27A RPS5 RPL10 RPL29 RPL27 RPS8

Column: tp2016173x33.xlsx-Table_S22-Unnamed_5
Caption: Click here for additional data file
Genes (74): SEC11A RPL7A RPL18 RPL13 RPL41 SSR4 RPL10A RPS15A RPL5 RPL23 RPL24 RPL27A RPSA RPL29 RPL12 RPL22 RPL37A RPS18 RPL28 RPL27 RPL36 RPL4 RPS16 SEC11C RPS19 RPS15 RPS11 FAU RPS3A RPS27A RPS12 RPLP2 RPS6 RPS8 RPL18A RPL32 RPS20 RPL11 RPS2 RPS5 RPL13A RPL8 RPL17 RPL39 RPL38 RPL3 RPL37 RPS21 RPL6 RPL21 RPS7 RPS25 RPL34 RPS4X RPS23 RPL10 RPS27 RPL19 RPL14 RPS14 RPL35 RPLP1 RPS28 RPS3 RPL23A RPS13 RPS24 RPL31 RPL30 RPL9 UBA52 RPLP0 RPL35A RPS9

Column: tp2016173x33.xlsx-Table_S22-Unnamed_6
Caption: Click here for additional data file
Genes (99): RPS12 RPL35A RPS14 SSR4 RPL14 RPL4 RPSA RPL18A SRP9 SEC11A RPL8 RPL39 RPS9 RPL18 RPS28 EIF4G1 RPL37 RPL17 RPL38 RPS23 RPLP0 RPL29 RPL7A RPLP1 RPS10 RPL36 RPL35 RPL31 RPL26 RPS7 RPS18 RPS11 EIF3H PABPC1 RPL13 RPL34 RPL19 RPLP2 RPS15 EIF3B EIF3A RPS19 RPL30 EEF1B2 RPL41 RPL3 RPS4Y1 FAU RPS20 RPL27A EIF3G EIF5B SEC61A1 RPS21 RPL32 RPS8 RPL28 SEC11C EEF1D RPL37A RPL10 RPS3A EEF1G UBA52 RPL21 RPS29 EIF3D RPL5 RPS5 RPL24 RPS15A RPS16 RPL23A RPS2 RPL22 RPL7 RPL23 RPS13 RPL27 RPL11 RPL9 RPS6 RPL13A EEF1A1 EIF4EBP1 EEF2 RPL6 RPS27A EIF3F RPS24 RPS25 RPL10A RPS3 RPS4X RPS27 RPL12 EIF3K EIF2B5 SRP14

Column: tp2016173x33.xlsx-Table_S22-Unnamed_8
Caption: Click here for additional data file
Genes (122): PSMB5 PARN RPS4X PSMC6 RPS24 CNOT6 RPS28 RPL27 RPL14 CNOT12 PSMB10 RPL39 RPL7A MAPKAPK2 RPL36 TNFSF13 RPS7 EIF4B RPS27 DCP1A RPS6 RPL32 FAU RPL10 RPL17 EIF4G1 RPS25 HSPA1B RPL5 EXOSC7 RPS21 RPL8 PSMB8 RPL26 RPL24 RPL23 DCP1B RPL19 AKT1 RPL13A RPL34 PSME2 RPLP0 PSMA3 RPL18A RPS4Y1 SMG6 CNOT8 RPL22 PABPC1 RPS23 RPS19 RPL29 RPS5 PSMD13 RPL10A LSM3 RPL7 RPS12 EXOSC4 RPL31 PSME1 PSMD9 UBA52 RPL41 RPL4 SMG9 RPL27A RPSA DCPS EIF4A3 ZFP36L1 RPL30 RPL37A RPS10 RPL26L1 RPS18 PSMC3 RPL37 RPL13 RPL9 RPL35A RPS15 PSMA7 RPS8 RPS14 HSPB1 RPL3 RPS3A RPS11 RPL6 EXOSC3 CNOT3 EDC3 PSMB4 RPS20 RPS27A RPL12 RPL35 RPS3 CASC3 RPL23A PSMB7 RPS13 RPS16 RPS2 RPL18 PSMB9 RBM8A RPL28 RPL21 RPL11 MAPK11 RPL38 EXOSC9 EXOSC8 RPS29 RPLP1 RPS15A RPLP2 RPL15 RPS9

Column: tp2016173x33.xlsx-Table_S22-Unnamed_9
Caption: Click here for additional data file
Genes (78): CBL PIP5K1C PIP4K2B RNF41 VPS36 RAB11FIP2 IGF1R GIT2 NEDD4L HSPA8 KDR IL2RG ADRB1 EHD3 AP2A1 GRK3 CHMP1B ARRB2 AP2B1 RBSN PIP5K1A VTA1 ASAP1 ARRB1 NTRK1 FLT1 ITCH AP2M1 DNM3 DNM1 MET PRKCI AP2A2 DAB2 GRK4 PARD6B ARAP3 PIKFYVE EEA1 STAM HLA-G TFRC CHMP4A CHMP5 IQSEC2 PSD3 KIT RET RAB11A ACAP2 RAB5A ERBB4 CLTC SRC VPS25 CDC42 USP8 CHMP2B SMURF1 IQSEC1 SMAP2 ADRB3 EPN1 RAB11FIP5 ARAP2 DNM1L EPS15 AGAP2 RAB22A SH3GL2 DNAJC6 ARF6 GRK5 SH3KBP1 IL2RB NEDD4 IQSEC3 HSPA6

Column: tp2016173x33.xlsx-Table_S22-Unnamed_10
Caption: Click here for additional data file
Genes (106): UBE3A PSMD5 PSMD7 RNF6 SKP1 ASB15 TPP2 FBXO44 UBE4A DZIP3 PSMD3 TRIM9 PSMA6 CUL2 ANAPC2 CDC23 UBE2G2 UBE2D2 PSMC1 UBE2K PSMD11 CDC16 UBE2A UBE2O RNF123 ASB9 TRIM32 WSB1 LNPEP UBE2E3 UBE2E1 HUWE1 RCHY1 TRIM21 UBE2E2 UBE2Q1 FBXW8 PRKN ASB7 FBXO6 UBA1 PJA2 UBE2D3 FBXO3 PSMD2 FBXW11 ZBTB16 PSMA4 UBR4 NPEPPS FBXW7 BLMH UBE3C CUL3 BTRC ASB8 UBE2L3 UBE2V2 PJA1 PSMD1 ASB13 CUL5 UBE2Z PSMA1 DET1 RNF41 PSMD10 PSMA2 UBE2S TRIM36 HERC2 UBE2C LRR1 FBXO4 SOCS3 UBE2F UBE3B RNF182 GAN KLHL13 ANAPC1 PSMD14 PSMC4 UBE2W UBA3 ARIH2 RBX1 TRIM11 LRSAM1 CDC27 UBR1 SAE1 TRIM37 SMURF2 PSMB2 PSMD8 UBA6 PSMD12 RNF138 NEDD4 UBE2D1 SPSB1 ELOC UBE2N UBE2J1 SMURF1

Column: tp2016173x33.xlsx-Table_S22-Unnamed_11
Caption: Click here for additional data file
Genes (15): HSPA8 VAMP2 SYT1 SLC32A1 STX1A GAD1 RAB3A SLC6A1 GAD2 SNAP25 RIMS1 STXBP1 ALDH5A1 DNAJC5 ABAT

Column: tp2016173x33.xlsx-Table_S22-Unnamed_12
Caption: Click here for additional data file
Genes (175): SNAP25 KCNS1 KCNA3 GABRA4 HCN3 CAMK4 GAD1 KCNH6 KCNJ6 GNG3 ACHE NEFL KCNV1 KCNC3 KCNK1 KCNG4 ACTN2 KCND2 GAD2 STX1A SYN1 UNC13B ADCY8 KCNA4 KCNJ4 GNG13 KCNN2 SLC6A1 GRIK2 BRAF GABRA3 KCND1 PLCB1 KCNK2 STX11 GRIK3 GABRA6 HCN1 KCNQ3 STX7 KCNQ1 KCNH1 VAMP1 GNB5 EPB41L1 AKAP5 KCNH7 STX12 GNB1 CHRNA4 GRIP2 ADCY6 CALM1 GABBR1 GLS2 RAB3A GNG2 KCNK3 KCNAB3 KCNAB1 NSF VAMP2 GABRB2 KCNQ4 KCNJ3 AP2M1 CAMK2A KCNB1 GRIN2A KCNJ11 DNAJC5 CACNB2 ARHGEF9 KCNK13 KCNF1 KCNC4 KCNC1 GABRB1 SLC17A7 GRIA4 GABBR2 KCNC2 STX1B GABRA2 ABCC8 SLC38A1 GRIK5 KCNQ2 RIMS1 GRIK4 KCNAB2 SYN2 KCNJ8 AP2B1 KCNG3 ADCY2 PANX1 KCNA1 KCND3 KCNH5 PRKACB KCNJ5 CAMK2D CACNG8 AP2A1 KCNK9 HSPA8 CAMKK1 CACNA1A ALDH5A1 CHRNB2 STX3 KCNG1 GRIN1 GABRA1 SLC38A2 CALM3 GNB3 PDPK1 CACNB4 AP2A2 GRIA2 STXBP1 KCNH4 KCNJ2 KCNH2 KCNH3 GLS GRIA3 KCNA5 CACNB1 ADCY1 RAF1 SLC1A6 RPS6KA3 KCNQ5 SLC1A7 KCNA2 CACNB3 SLC22A2 STX16 NCALD PRKCB GNG4 GRIN2B RASGRF1 GNB4 KCNS2 ABAT SYT1 KCNA6 GNAI3 GABRA5 KCNN4 CAMK2B CACNG3 SYN3 SYT2 SLC32A1 CACNG2 CACNA1B HCN4 STX6 DLG1 DLG3 MAPK1 CREB1 KCNK6 PRKCG CACNA2D3 GRIA1 GABRB3 GABRG2 KCNK4 SLC1A1
